Source: Rummagene, which extracts columns of genes from supplementary tables. Genes are given as human symbols even where the study used another organism, and not in the table's order.

Genes (51): TET1, MS4A1, BARD1, NSD1, CSNK1A1, DDR1, FAT1, IRF4, BLK, KIT, PARP3, FRS2, RAC1, MED12, PRKCI, GID4, NKX2-1, APOBEC3B, COL1A1, SDHA, ZRSR2, SPEN, EPCAM, ATF1, RHOA, MAGI2, CDKN2A, FGF23, KRAS, IDH1, MYD88, TP63, ABL1, AMER1, EWSR1, GSK3B, STAT4, WT1, PDK1, FH, KDM5C, BTK, TSHR, CD79A, SMAD4, ALK, PLCG2, TNFRSF14, AKT3, ERG, RANBP2
Column: Table_1.xlsx-TableS1-Table_S1_Gene_list_of_ultra-deep_targeted_NGS_panel_CSYS_OrigiMed_Shanghai
Caption: cancer-related genes and selected introns of 36 genes commonly rearranged in solid tumors ( **Supplementary Table S1**)  Click here for additional data file

Genes (51): CTCF, ERRFI1, EPHA2, MAP2K1, MSH2, TNFSF11, XIAP, NOTCH1, PHF6, FGF3, RICTOR, APC, FANCA, RAD50, FUBP1, PRKDC, NTRK1, IRS2, ATM, STK11, KDM6A, NBN, ERBB2, SMARCA4, FAT3, PARP4, BCL2, TYK2, GLI1, PMS2, SPINK1, CDKN2B, B2M, FLCN, TET2, BCR, CD79B, DDR2, CAMTA1, RARA, SDHB, IDH2, MET, MEF2B, PIK3C2B, BLM, H3-3A, MYB, ABL2, CRBN, LCK
Column: Table_1.xlsx-TableS1-Unnamed_1
Caption: cancer-related genes and selected introns of 36 genes commonly rearranged in solid tumors ( **Supplementary Table S1**)  Click here for additional data file

Genes (50): FGF4, KDR, ATR, GLI2, PRSS1, EPHA3, NTRK2, SPOP, BCL2L1, FLI1, TET3, FANCC, CREB3L1, RNF43, CARD11, ERBB4, STK24, RB1, IGF1R, LIMK1, FAT4, TNFSF13B, CDKN2C, ITK, BCL7A, ESR1, NOTCH2, CDC73, PIK3CA, XPO1, ACVR1B, SMARCB1, MSH2, MAP2K2, RAD51, HCK, RIT1, PAX5, CTNNA1, APEX1, FUS, MEN1, DICER1, BMPR1A, SDHC, NCOA2, MSH6, POLB, BRAF, U2AF1
Column: Table_1.xlsx-TableS1-Unnamed_2
Caption: cancer-related genes and selected introns of 36 genes commonly rearranged in solid tumors ( **Supplementary Table S1**)  Click here for additional data file

Genes (50): EPHA5, SETBP1, FYN, FBXW7, MST1R, MAP2K4, BRCA1, RBM10, ROCK1, JAK1, SUFU, FGF6, NTRK1, RAD51B, BMX, ACVR2A, GLI3, KEAP1, DNMT3A, BIRC3, IGF2, ETV1, AR, FANCD2, XRCC2, SDHD, ATRX, LMO1, CEBPA, NCOR1, POLD1, SPTA1, CTNNB1, PBRM1, SS18, BCL2L11, PRSS8, UGT1A1, PIK3CB, SMARCD1, HDAC9, NTRK3, TFE3, TNK2, FLT1, CBFB, CREB3L2, MERTK, NOTCH3, CDH1
Column: Table_1.xlsx-TableS1-Unnamed_3
Caption: cancer-related genes and selected introns of 36 genes commonly rearranged in solid tumors ( **Supplementary Table S1**)  Click here for additional data file

Genes (50): SMO, VEGFA, CUL3, BCL2, RECQL, NEK11, NOTCH4, FGF7, PTCH1, TOP1, SND1, BRAF, DOT1L, AURKA, FANCE, ADAM29, IKBKE, HGF, TMPRSS2, CBL, KEL, ETV4, ROCK2, SRC, POLE, CASP8, PIK3CD, NTRK2, ARAF, XRCC3, FLT3, BRCA2, GABRA6, BCL2L2, FEN1, CFTR, TGFBR1, SETD2, RAD51C, CDK12, MAP3K1, LRP1, SYK, CREBBP, MET, NUP93, MTOR, GNA11, JAK2, EPHA7
Column: Table_1.xlsx-TableS1-Unnamed_4
Caption: cancer-related genes and selected introns of 36 genes commonly rearranged in solid tumors ( **Supplementary Table S1**)  Click here for additional data file

Genes (51): FGFR1, TOP2A, PDGFRA, GNA13, SNCAIP, ARFRP1, LRP1B, NOTCH1, CCND1, ADGRA2, EPHB1, CD36, NPM1, ROS1, PIK3CG, CXCR4, FLT4, CRKL, VHL, GATA1, SRSF2, HNF1A, CHD2, AURKB, BRCA1, TGFBR2, BCL6, PTEN, ETV5, JAK3, KIT, PPP2R1A, MAP3K13, DPYD, IKZF1, FANCF, SF3B1, REL, SRMS, BRD4, MUTYH, MGMT, CDK4, NF1, FEV, TAF1, DDR2, YES1, PDCD1, RAD51D, PAK3
Column: Table_1.xlsx-TableS1-Unnamed_5
Caption: cancer-related genes and selected introns of 36 genes commonly rearranged in solid tumors ( **Supplementary Table S1**)  Click here for additional data file

Genes (50): CHD4, NRG1, ARID1A, RELA, TBX3, CDK6, MITF, MAP4K5, AXIN1, RAF1, ERBB2, JUN, SS18, CYLD, GNAQ, BCOR, ZBTB2, CRLF2, NF2, ETV1, GATA2, PDCD1LG2, WEE1, TIE1, RAD52, PALB2, IL7R, TENT5C, ETV6, LRP2, MYB, FANCG, KLHL6, EGFR, TP53, AKT1, CCND2, NR4A3, FGF10, HRAS, PRDM1, SOCS1, PIK3R1, FOS, PTK2, RPTOR, FGFR2, EGF, BRCA2, SIK1
Column: Table_1.xlsx-TableS1-Unnamed_6
Caption: cancer-related genes and selected introns of 36 genes commonly rearranged in solid tumors ( **Supplementary Table S1**)  Click here for additional data file

Genes (49): PIK3R2, HSD3B1, NFE2L2, PTK6, FGFR1, TPMT, BCORL1, ERBB3, SSX1, RAD54B, CCND3, ZNF217, PRKN, KMT2A, ARID1B, WEE2, MYC, PREX2, PDGFB, USP6, TIPARP, FGF12, CYP17A1, BRD4, RUNX1, INHBA, MCL1, RELB, EGFR, EWSR1, CHEK1, TCF7L2, CDK8, ETV4, SLIT2, AXIN2, GNAS, CSF1, GATA3, FOXL2, AKT2, SOX10, NRAS, RARA, FANCL, KAT6A, MLH1, FGFR3, LYN
Column: Table_1.xlsx-TableS1-Unnamed_7
Caption: cancer-related genes and selected introns of 36 genes commonly rearranged in solid tumors ( **Supplementary Table S1**)  Click here for additional data file

Genes (49): CHEK2, FGFR4, VGLL3, PTPN11, EZH2, MPL, BRIP1, MDM2, TSC1, CYP2D6, NRG1, ETV5, PRKACA, BCR, STAG2, TMPRSS2, TEK, ZNF703, SOX2, ARID2, RUNX1T1, CCNE1, RET, FGF14, HSP90AA1, GRIN2A, NFIB, JAK2, LZTR1, KDM5A, FOXO1, INPP4B, AXL, FGFR2, GATA4, MYCL, PKD2, AKT3, KMT2C, FANCM, CSF1R, YWHAE, SMAD2, EMSY, CDKN1A, PDGFRA, ERBB4, RAD54L, PARP1
Column: Table_1.xlsx-TableS1-Unnamed_8
Caption: cancer-related genes and selected introns of 36 genes commonly rearranged in solid tumors ( **Supplementary Table S1**)  Click here for additional data file

Genes (49): ERCC1, IRF2, CIC, GATA6, CDKN1B, FGF19, GRM3, NFKBIA, CCN6, EP300, MDM4, ROS1, PARP2, TERT, TSC2, PLA2G1B, RHBDF2, BIRC5, ZNF750, ETV6, FAS, KDM5B, FGFR3, BAP1, SMAD3, NSD2, FGR, RAF1, QKI, FOXP1, MACC1, SOX9, PRKAR1A, ASXL1, PDGFRB, MRE11, TNFAIP3, KMT2D, NRG3, MYCN, STAT3, DAXX, RXRA, FAM135B, HTATIP2, BTG1, ALK, CD274, CSK
Column: Table_1.xlsx-TableS1-Unnamed_9
Caption: cancer-related genes and selected introns of 36 genes commonly rearranged in solid tumors ( **Supplementary Table S1**)  Click here for additional data file

Genes (98): NTRK1, MACC1, FAT1, PIK3R2, PTEN, EWSR1, KAT6A, EGF, ARID1A, FANCD2, PAX5, AR, SMAD4, SHANK2, DPYD, CD79B, EPHA5, FAT3, ACVR2A, FAT4, PREX2, ARAF, GLI2, TP53, ADGRA2, NTRK3, RAD52, AXIN2, CFTR, RB1, DDR1, TSC2, SRC, ATR, NF1, ARID2, SF3B1, BRD4, MYB, SETD2, WEE1, RPTOR, NOTCH4, DNMT3A, RAD54B, WT1, HDAC9, KEL, SPTA1, SLIT2, AXIN1, AKT2, CAMTA1, PIK3CA, MAP3K1, TET3, ROCK2, ROS1, APC, NOTCH3, ITK, NTRK2, PRDM1, GNAQ, ALK, PBRM1, TIE1, KDM5B, PIK3CD, JAK2, ADAM29, ERBB2, KDM6A, ZNF750, FANCA, LRP1, BMX, FEN1, FLT3, CTNNB1, CCND1, MAGI2, EGFR, JAK3, TERT, NFKBIA, TCF7L2, STK11, LRP2, COL1A1, FRS2, STAT3, KEAP1, MCL1, SETBP1, EPHB1, PRKDC, GATA2
Column: Table_1.xlsx-TableS2-Gene
Caption: cancer-related genes and selected introns of 36 genes commonly rearranged in solid tumors ( **Supplementary Table S1**)  Click here for additional data file

Paper: PMC8240639
